Paper: PMC12752417
Source: Rummagene, which extracts columns of genes from supplementary tables. Genes are given as human symbols even where the study used another organism, and not in the table's order.

Column: 12886_2025_Article_4523.nxml-Table_1-Groups
Genes (5): BSG HAL OCA2 SFTPA1 TFF2
